Gene lists read by software from the paper's tables and supplementary files (Rummagene). Names were converted to human gene symbols, whatever the organism studied; row order is not kept.

Genes (17): ENO1, ENO2, ESRRA, ESRRB, ESRRG, FBXO43, HK1, HK2, MDH1, MDH2, OGDH, PFKFB3, PFKM, PGK1, PTK2B, SLC5A5, TPI1
Column: 1471-2164-13-546-S5.xlsx-Glycolysis-Unnamed_3
Caption: stressors, as well as multiple biosynthetic processes and areas of metabolism (see Additional file **5**)  Additional file 5Complete list of the S. cerevisiae gene members for the various GO term groupings  Click here for file

Genes (10): CHEK1, GTF2H1, MLH3, PMS1, RAD1, RAD17, REV3L, RMI1, SHPRH, UNG
Column: 1471-2164-13-546-S5.xlsx-DNA_Damage_Response-Unnamed_1

Genes (16): ARF1, ARF4, ARMC3, ATG10, ATG12, ATG13, ATG14, ATG5, ATG7, BECN1, GSG1, PIK3R4, RAB1A, TRIM24, VCP, WIPI1
Column: 1471-2164-13-546-S5.xlsx-Macroautophagy-Unnamed_3

Genes (146): AATF, ABCE1, ALG1, BMS1, DCLRE1A, DDX47, DDX52, DHX15, DHX16, DIS3, DKC1, DNTTIP2, DPH2, DUSP12, EBNA1BP2, EMG1, EXOSC1, EXOSC10, EXOSC3, EXOSC4, EXOSC5, EXOSC6, EXOSC7, EXOSC8, EXOSC9, FAF2, FCF1, GAR1, GFM1, GRWD1, GTPBP4, HAS1, HEATR1, HGH1, IMP3, IMP4, KCNH2, KRI1, KRR1, LRP1, LSG1, LSM2, LSM3, LSM4, LSM5, LSM6, LSM7, LSM8, LTV1, MAK16, MBD5, METTL1, MPHOSPH10, MRM2, MRTO4, NAF1, NAP1L3, NGDN, NHP2, NIP7, NMD3, NOB1, NOL6, NOP10, NOP14, NOP16, NOP2, NOP53, NOP56, NOP58, NRP1, NSA2, NSMCE3, PAK1IP1, PDCD11, PES1, PEX5, PNO1, POLR1B, POLR1C, POLR1E, POLR1F, POLR1G, POP1, POP4, POP5, POP7, PPAN, PPARD, PPT1, PUM3, PUS1, PUS7, PWP2, RAI1, RBM28, RCL1, REXO4, RIOK1, RIOK2, RPF1, RPF2, RPH3AL, RPLP1, RRP1, RRP12, RRP15, RRP36, RRP8, RRP9, RRS1, RSL1D1, RSL24D1, RUVBL2, SBDS, SCARF2, SDHD, SLX9, SNU13, SOFU1, SRFBP1, SRSF5, SURF6, TBL3, TOM1, TRMT1, TRMT5, TRMT61A, TSR1, TSR2, UCK1, URB1, UTP11, UTP15, UTP18, UTP20, UTP23, UTP25, UTP3, UTP4, UTP6, VSX2, WDR12, WDR36, WDR4, WDR43
Column: 1471-2164-13-546-S11.xlsx-Expanded_RRB_Sets-Unnamed_1
Caption: had expanded the RRB family to a set of 282 genes (see Additional file **11**)  Additional file 11List of expanded RRB gene set membership from S.cerevisiae  Click here for file

Paper: PMC3500266
